Paper: PMC9096870
Gene lists read by software from the paper's tables and supplementary files (Rummagene). Names were converted to human gene symbols, whatever the organism studied; row order is not kept.

Column: fcell-10-847157.nxml--Gene
Caption: them axogenesis, potassium transport and protection of oxidative stress. These proteins are summarised in **Table 3**  Other proteinsNeuronal health and protection from oxidative stressJAK1TGFBR2CYBB/NOX2TYMPHMGB1TIMP1AxonogenesisPTPRSNAMPTUCHL1Otoprotection and cell adhesion moleculesGLULCEACAM16CKMPotassium transport and regulationCA3IDH1
Genes (13): CA3, CEACAM16, CKM, GLUL, HMGB1, IDH1, JAK1, NAMPT, PTPRS, TGFBR2, TIMP1, TYMP, UCHL1

Column: Table1.DOCX-0-Gene
Caption: Click here for additional data file
Genes (135): ACAT2, ACLY, ACTR3, ADH5, AGA, AKR1A1, ALDH2, ANPEP, ANXA4, APRT, ARF1, ARPC3, ARPC4, ASAH1, ATP5F1A, BCAP31, BPI, CA3, CAND1, CD9, CDC42, CDH1, CDH11, CEACAM16, CENPF, CKAP4, CKM, CKMT1A, CMPK1, COL11A2, COL2A1, COL6A3, COPB2, CRYAB, CRYM, CYBB, DBI, DNASE1, DNPH1, ELOVL4, FHL1, FN3K, FTL, GAA, GBA1, GJA4, GLUL, GPHA2, GPRC5B, GRHPR, GSTM2, GYPC, HIP1R, HMGB1, HMGCS1, HNRNPA1, HNRNPA3, HNRNPK, HPRT1, HSPA4, IDH1, IFITM2, IL1RN, ITGAM, IVL, JAK1, LAMB1, LAMC1, LDB1, LMNB1, LXN, MDH2, MFAP4, MMP8, MNDA, MPST, MSLN, MTPN, MUC5B, MYH9, MYL12A, NAMPT, NANS, NBN, NDRG1, NID1, NID2, P4HB, PDCD6IP, PEBP4, PGM1, PHGDH, PKP3, PLP1, PLP2, PRDX5, PRSS8, PSMA2, PSMB3, PSMB9, PSMC6, PSMD1, PTMS, PTPRS, PYGB, RAB10, RAB11A, RAB1B, RAB21, RAC2, RARRES1, RNASE4, RPL8, RPS9, SDCBP, SERBP1, SERPINB2, SERPINB8, SET, SORCS1, SORD, SPINT1, SUMO3, TAGLN2, TGFBR2, TGM2, THBS4, TIMP1, TLR3, TPM3, TRIM29, TTN, TYMP, UCHL1, YME1L1

Column: Table1.DOCX-1-Gene
Caption: Click here for additional data file
Genes (9): ACLY, ADH1B, ALDH2, CA3, GAA, GBA1, IDH1, JAK1, TYMP

Column: Table1.DOCX-2-Gene
Caption: Click here for additional data file
Genes (31): ACAT2, ADH5, AKR1A1, ANPEP, ARF1, ASAH1, CDC42, CTSV, CYBB, DNASE1, DNPH1, GLUL, GSTM2, HMGCS1, HNRNPA1, HPRT1, IDE, IL1RN, MDH2, MMP8, MPST, NAMPT, PRSS8, PSMB9, PTPA, PTPRF, PTPRS, SORD, TGFBR2, TGM2, UCHL1

Column: Table1.DOCX-3-Gene
Caption: Click here for additional data file
Genes (11): CDH1, CDH11, COL6A3, ITGAM, LAMB1, LAMC1, MSLN, NID1, NID2, PKP3, THY1

Column: Table1.DOCX-5-Gene
Caption: Click here for additional data file
Genes (13): ACTR3, ARPC3, ARPC4, CAP1, CEACAM16, EVPL, IVL, KRT33A, KRT82, MYH9, PPL, TPM1, TPM3

Column: Table1.DOCX-6-Gene
Caption: Click here for additional data file
Genes (17): CAND1, CSTB, IL1RN, LXN, MED14, PEBP4, PSMC6, PSMD1, PSMD3, PSMF1, PTPA, RARRES1, SERPINB2, SERPINB8, SPINT1, SUMO3, TIMP1

Column: Table1.DOCX-7-Gene
Caption: Click here for additional data file
Genes (9): BCAP31, CYBB, ITSN1, LMAN2, PLP1, PLP2, RAB11A, SDCBP, SLC9C1

Column: Table1.DOCX-8-Gene
Caption: Click here for additional data file
Genes (10): BPIFB2, BPIFB4, CD207, GYPC, HMGB1, IFITM2, PTMS, TESPA1, TLR3, TRIM29

Column: Table1.DOCX-9-Gene
Caption: Click here for additional data file
Genes (6): COL11A2, COL2A1, MFAP4, MUC5B, PRELP, SNED1

Column: Table1.DOCX-11-Gene
Caption: Click here for additional data file
Genes (5): PTPRS, SORCS1, TGFBR2, VSIG4, ZP2

Column: Table1.DOCX-12-Gene
Caption: Click here for additional data file
Genes (11): ARF1, ATP5F1A, CEACAM16, COPB2, DBI, LCN15, MELTF, RAB1B, RAB21, SCGB2A1, TCN1

Column: Table1.DOCX-13-Gene
Caption: Click here for additional data file
Genes (12): AGA, ANPEP, CTSV, IDE, MMP8, PRSS8, PSMA2, PSMB3, PSMB9, UCHL1, YME1L1, YOD1

Column: Table1.DOCX-14-Gene
Caption: Click here for additional data file
Genes (10): ASAH1, CDC42, DNASE1, DNPH1, FAH, GAA, GBA1, RAB10, RNASE4, TREX2

Column: Table1.DOCX-17-Gene
Caption: Click here for additional data file
Genes (5): GPHA2, IL36RN, NDRG1, RAC2, THBS4

Column: Table1.DOCX-18-Gene
Caption: Click here for additional data file
Genes (5): GATA4, MNDA, MTPN, PURA, YBX3

Column: Table1.DOCX-19-Gene
Caption: Click here for additional data file
Genes (18): EIF3B, H1-5, HNRNPA1, HNRNPA3, HNRNPK, HNRNPM, NBN, NOL9, PCBP1, RPL29, RPL6, RPL8, RPLP2, RPS18, RPS9, RPSA, SERBP1, SET

Column: Table1.DOCX-21-Gene
Caption: Click here for additional data file
Genes (5): CKMT1A, CMPK1, FN3K, JAK1, NAGK

Column: Table1.DOCX-23-Gene
Caption: Click here for additional data file
Genes (17): ACAT2, ACLY, APRT, CKM, ELOVL4, GSTM2, HMGCS1, HPRT1, MPST, NAMPT, NANS, PYGB, SULT2B1, TGM2, TGM5, TTN, TYMP

Column: Table1.DOCX-25-Gene
Caption: Click here for additional data file
Genes (13): ADH1B, ADH5, AKR1A1, ALDH2, CRYM, FTL, GRHPR, IDH1, MDH2, PHGDH, PRDX5, SDR9C7, SORD

Column: Table1.DOCX-26-Gene
Caption: Click here for additional data file
Genes (17): AFP, ATP5F1B, C16orf89, C6orf58, CENPF, CRYAB, FHL1, HIP1R, HSPA4, LDB1, LMNB1, P4HB, PDCD6IP, PGM1, SKA1, TAGLN2, ZNF185
